Paper: PMC10910243
Source: Rummagene, which extracts columns of genes from supplementary tables. Genes are given as human symbols even where the study used another organism, and not in the table's order.

Column: JMD2-65-85.nxml-TABLE_1-Molecular_study
Genes (9): ARSA, GAA, GALNS, GBA1, GLA, IDUA, NEU1, PSAP, SMPD1
